Paper: PMC5000746
Source: Rummagene, which extracts columns of genes from supplementary tables. Genes are given as human symbols even where the study used another organism, and not in the table's order.

Column: ijms-17-01350.nxml--Gene_Code
Caption: 24 h. The gene expression of MMPs in SW1353 cells was investigated by RT-PCR (**Table 2**)  Primer sequences for reverse transcription PCRMMP-1ReverseMMP-2MMP-3MMP-9MMP-13TIMP-2GAPDH
Genes (5): MMP13 MMP3 GAPDH MMP2 MMP9
